Source: Rummagene, which extracts columns of genes from supplementary tables. Genes are given as human symbols even where the study used another organism, and not in the table's order.

Genes (87): ZAR1L LRFN5 GRAMD4 FOXB2 THSD7A RASSF9 IL17B HLX NWD2 DLGAP2 CENPP NKAIN3 BMP2 MCHR2 SMARCA1 LARP1 ADCYAP1 ADAM23 KREMEN1 NBPF12 OTOGL SLC6A15 MAP7D3 LINGO2 GCNT2 SARS1 CCNC DUS2 MBNL3 CACNA2D3 SOX6 FASTKD2 GPC3 CCNH HS6ST2 FGF12 NEK11 LRBA PRELID2 SVOP APOL2 VWC2L GATB ARHGAP20 MRPS23 ECM2 FGF9 GLDC ALDH9A1 C22orf31 DCAF4 CREB1 RBMX ANKRD55 COX19 RNLS PDCD6IP BOD1L2 COL1A1 ZMYM4 ARHGEF10 PEX5L PABIR3 MEX3B DEUP1 MEX3C PACRG CDRT15 PKHD1 LPA APOL4 GIPC2 KLHL25 LRRC49 CPNE4 TMEM120B PLCG1 ZHX3 FAXC RELN INTS9 PLG ADAP1 GRIA1 EDN2 FST HS3ST3B1
Column: 12882_2024_3798_MOESM1_ESM.xlsx-Sheet2-Non-specific_ESRD

Genes (18): TBC1D21 ALLC PBX3 SNCAIP PTPN13 KCNV1 STAC LHX3 C19orf81 SCGB2B2 FSTL5 REPS1 GRAMD2B ABRACL TMEM250 TBC1D5 SYN2 TENM2
Column: 12882_2024_3798_MOESM1_ESM.xlsx-Sheet2-Diabeteic_ESRD

Genes (252): RERG INHBC NFAT5 COL8A1 PAK3 HCN1 DSCAM GCKR WDR37 NFIC COBLL1 ALCAM LRIG2 GATM ATXN2 FBXL18 PRKG2 LRRIQ3 TMEM235 CNOT4 HACD2 TRIB1 ST3GAL1 TTBK1 TFDP2 PSD4 PRAMEF26 H4C4 NUP35 TEP1 ST3GAL6 KLHL13 AGL POTEC GALNTL5 ADGRB3 GPATCH2 HIVEP2 KDM3A MBOAT1 AFDN SHROOM2 CXCL8 TMEM209 VPS33B TRPC4 PRDM8 PCDH19 DRC1 CST3 HSD17B3 QKI CLEC4G MUC17 CNTROB HTR5A N4BP2L2 CA3 COPG2 RTP4 NOTCH4 MAST4 KLRD1 HACE1 NOCT WDR72 EVC2 SLC6A13 TEX11 MAP3K7 ACP3 MED10 DCDC1 MAN1C1 GPC1 CDON NAT8 IDI2 MAFB ZNF77 NRXN3 TPPP TBX3 CFAP299 ANKRD13D SDCCAG8 NFATC1 RIMBP2 AFG2B TRPC5 TMEM128 HOXD1 SLCO3A1 CHMP3 ADCY8 GRB14 H2BC6 EPB41L3 KCND3 KCNQ1 CHRM3 ADCY5 PRKAG2 TMOD4 SLC39A13 SLC25A26 GAREM2 HS3ST6 SCG2 ZNF343 MYPN RGS19 FBXL4 ZNF140 SHROOM3 CCDC190 BCKDHB SLC2A9 C12orf75 ARG1 PIP5K1B GJA10 KLHDC7A HADHA GNG4 LRIG1 SYPL2 PARP4 AP5B1 DOCK11 CERS2 NTNG1 CACNA1C PHACTR1 UBE2Q2 SOX5 CDK11B COL6A5 NMT2 RBFOX1 RPL24 RREB1 RGS14 PTGS1 ART3 CPEB2 MKNK1 KCNA2 TMEM60 C9 CNOT2 SIPA1L3 CNTN3 MGAT4D LUC7L3 TLL1 SLC13A3 RRM2 KLF4 SFMBT1 TUBA3C BCAS3 RPN1 ABCG2 SLC22A2 TRIM49B TBL1XR1 SLX9 MAST2 NYAP2 UNCX NRIP1 BBX MARCHF1 OR4X2 LARS2 ANO5 NCAM2 LYAR RGS18 SLC34A1 VASH1 SLC47A1 SLITRK2 TBC1D16 RAI14 NCOR2 TMEM229B DLGAP3 RSBN1L PLCB2 VEGFA CD53 PROM1 MSRB1 PSMA5 FAM222B COPS9 PLCB1 CPS1 PRMT6 HTR3B GXYLT2 CEP89 TFCP2L1 SPTBN1 SLC7A9 PTPRR CYTH1 TCEA3 MOB3C ARL14 PARP1 FAM171A1 STC1 MYO19 CD109 FLRT2 FGF5 DPEP1 ZNF418 TSPAN8 GTPBP4 ANXA9 L3MBTL3 CDH23 RNF103-CHMP3 LARP4B DAB2 CCSER1 DEFB131A GRIN2A FAM117A PLCXD3 TARBP1 PRKX SORCS1 TBX2 CCNE1 CHIA COL6A3 AUTS2 MADD SOX11 RB1 SHISA6 SLC35A3 ANKRD30B FRZB PPM1J OR1J1 LRP2
Column: 12882_2024_3798_MOESM1_ESM.xlsx-Sheet2-Non-specific_CKD

Genes (114): NRP2 NPAS3 OR5V1 POLD1 EFNA5 HLA-DRB1 PDE10A TCF20 TNS3 EPHB1 OR12D2 ETV1 SUCLG2 PRAG1 RBL1 HECW1 CNPY3 LPIN1 ERAP2 JAK1 KDM4D TMEM67 RAD51B PIP5K1C FUT9 KL SLC1A7 SYNPR SPINK4 STEAP1B ZNF623 RYR3 CCDC80 NPEPPS KIAA1958 STX8 NPHP4 RPS12 RAPGEF5 AUH FLI1 TBXAS1 GYPC CNTNAP2 TSHR SLC71A2 IGFBP3 RHCE CYP24A1 REG3G HLA-DQA2 TNMD RNF10 MAT1A PSMD12 BCAS1 KERA GABRR1 LILRB5 DIS3L2 SORBS1 GUCY1A1 ZAN TCF7L2 HSDL2 COL1A2 TBC1D31 GTF2A1 SORCS3 PKNOX2 TRABD2B LSAMP KCNH7 SAMHD1 LY86 SH3BP4 GPHRB BSND IGSF22 ITPR1 MYH9 SQOR OR2K2 SHOC1 SMIM13 GABRR2 CHAT ABTB3 LGALS12 LRP8 EFCAB8 LIMK2 OPLAH DRC11 LHPP CLDN23 ITGA6 SASH1 SLCO2B1 OTX2 AGMO KRT6B ADGRL4 ATXN7L1 LBR CYGB LAMC1 CSGALNACT2 TTC21B TSKS SLC30A8 ERBB4 CRCP TNFRSF19
Column: 12882_2024_3798_MOESM1_ESM.xlsx-Sheet2-DKD

Genes (19): CLVS2 UACA CHST11 KRTAP3-3 EFHC1 FAM151B TALDO1 GAS7 SAMD3 WWC1 COL4A1 PLXDC2 CACNA1A RPL37A ZNF385D SLC16A3 KLHL1 CGNL1 TTC39C
Column: 12882_2024_3798_MOESM1_ESM.xlsx-Sheet2-micro_proteinuria

Genes (11): SCO1 UCN3 NR3C2 RNASET2 CDH6 SPRY2 FBRSL1 DPF3 TUSC1 ADGRL3 CSMD1
Column: 12882_2024_3798_MOESM1_ESM.xlsx-Sheet2-Non-specific_ESRD_Non-specific_CKD

Genes (5): LONRF1 SPOCK3 APOL1 TMTC2 PGR
Column: 12882_2024_3798_MOESM1_ESM.xlsx-Sheet2-Non-specific_ESRD_DKD

Genes (34): UBE3A COL24A1 STMND1 NEGR1 CDH4 FAM47A STOX2 RORA ABR NPAP1 DHCR7 TAPT1 SERINC5 TRIM51G NLRP8 TAFA5 DIDO1 CIMIP1 HYCC1 CDH10 CLCN5 AJAP1 CA1 LIN54 GATA6 ABCC4 METTL15 DNAAF6 SAP30BP KAZN AGFG1 TSC22D2 DACH1 MGMT
Column: 12882_2024_3798_MOESM1_ESM.xlsx-Sheet2-Non-specific_CKD_micro_proteinuria

Genes (194): THSD7A TBC1D31 SDCCAG8 ZNF343 TCF7L2 SLC16A3 WDR72 TBXAS1 OTOGL WWC1 TALDO1 STEAP1B SLC22A2 OTX2 MYO19 GATM SLCO3A1 NPHP4 DHX35 JAK1 RNLS KERA EPB41L3 UMOD DPEP1 ALMS1 ARG1 KCNK6 HAS2 DLGAP2 FSTL5 NAV3 COL8A1 CALM2 PIP5K1B SASH1 FTO PLXDC2 PTPRM C19orf81 LARP4B KDM3A TBC1D5 LPP ZNF77 COL4A1 LRP8 CCSER1 SH3BP4 RNF10 NFAT5 LSAMP SLC34A1 ELMO1 STC1 HLA-DQA1 CEP89 TTC39C ALCAM ADCY8 SAMD3 PLA2R1 CCDC7 CNTNAP2 ITGA6 TNFRSF19 GCNT1 DLGAP3 GRAMD2B UNCX WDR37 ZAR1L SLC30A8 RREB1 MADD SIPA1L3 SLC2A9 RGS14 SPTBN1 UACA RPL37A SUCLG2 RGS19 SCGB2B2 LIMK2 CST3 GPATCH2 MYPN SLC47A1 ATXN2 DACH1 AFF3 SLC71A2 MUC17 SH3GL3 RB1 SMIM13 SLC6A13 ADGRL3 TET3 HCN1 CPSF2 TLL1 TPPP TMEM229B CPS1 TRIM49B PGR RPN1 UBE2Q2 TFCP2L1 AGMO IPO4 COL6A3 KCNQ1 PDILT RAD51B BSND SLC7A9 RYR3 SHROOM3 EFCAB8 TTC21B CGNL1 SCNN1G TFDP2 SVIP GUCY1A1 PDZRN3 COL6A5 SORCS3 KCNH7 GAS2 VPS33B LUC7L3 PLCB1 APOL1 AFG2B KRT6B GALNTL5 STAC FAM151B C12orf75 ABCA4 TMOD4 FAM222B CDON CXCL8 SLC13A3 TENM2 SORBS1 HTR3B GRB2 ALLC LHPP SFMBT1 GPR158 PTPN13 DSCAM ABTB3 MYH9 GCKR FGFR4 L3MBTL3 CSMD1 CRCP KDM4D PBX3 CDH23 IGSF22 NFATC1 ATXN7L1 GRIN2A CDH12 PRKAG2 ITPR1 GJA10 GPATCH1 FUT9 LRP2 RERG INHBC FBXL18 ERBB4 PDE10A CACNA1A NFIC NRG1 GAS7 STX8 DNAH6 BCAS3 PLCB2 ABCG2
Column: 12882_2024_3798_MOESM2_ESM.xlsx-GWAS_atolog-Mapped_gene

Genes (279): SMARCA1 TRPC4 N4BP2L2 CDH6 ZNF418 PRKX LIN54 BBX ST3GAL1 RASSF9 FAM117A SHROOM2 GATB ETV1 RELN NR3C2 TMEM67 ANO5 RBFOX1 GPHRB CDK11B COL1A1 LRFN5 DOCK11 EDN2 ABR PSMD12 TMEM235 DHCR7 NBPF12 RGS18 CLCN5 ADGRL3 TTBK1 CNOT2 LARS2 NOCT CNTN3 PAK3 ELMO1 TSC22D2 TAFA5 COPG2 CLEC4G CSGALNACT2 PLCXD3 BMP2 DEFB131A DUS2 MAST4 KLHL13 AFDN HECW1 INTS9 GRIA1 TARBP1 ARHGAP20 MGAT4D CHIA SARS1 HACE1 NRXN3 SHISA6 HSDL2 ANKRD55 PRELID2 PCDH19 KCND3 SH3BP4 RORA TRIM51G NWD2 AUTS2 AGFG1 GAREM2 DNAAF6 GLDC NLRP8 FAM47A FST NOTCH4 NCOR2 ACP3 NKAIN3 ZAN MAP3K7 TNS3 ADAM23 PDCD6IP CDH4 LGALS12 PKHD1 SH3GL3 HYCC1 FBRSL1 PDE10A VASH1 ZNF385D METTL15 GPR158 ST3GAL6 SYNPR NCAM2 LPIN1 TRPC5 CSMD1 RIMBP2 PARD3B PTPRR GATA6 FBXL4 CPNE4 DRC11 PIP5K1C PARP4 MBOAT1 GPC3 PRAMEF26 TUSC1 COPS9 KIAA1958 SLITRK2 HADHA TBC1D16 SPRY2 TCF20 LBR PKNOX2 FRZB GPC1 SAP30BP ARL14 ANKRD30B PRAG1 CYTH1 TEX11 FAXC CD109 CCDC190 LRIG2 MEX3C CLVS2 ADGRB3 QKI ADGRL4 RPL24 CHRM3 NPAP1 GNG4 SORBS1 COL24A1 MBNL3 SQOR LY86 DRC1 KLRD1 OPLAH TMTC2 SVOP NEGR1 LILRB5 MED10 LRBA AJAP1 ABCC4 KLHL25 MAFB CDH10 SLC30A9 SLC6A15 MAN1C1 EPHB1 NAV3 TSPAN8 STMND1 NTNG1 KLHL1 NYAP2 CPEB2 GYPC MCHR2 CFAP299 ZNF623 REG3G CACNA1C TBL1XR1 TUBA3C BCKDHB ADCYAP1 CIMIP1 TEP1 ART3 MAP7D3 VWC2L SLCO2B1 RTP4 PRMT6 NUP35 ZNF140 PEX5L CHST11 LONRF1 LARP1 PHACTR1 STOX2 CREB1 TNMD PGR LINGO2 LRRC49 KLHDC7A HLX MAST2 MEX3B UCN3 PACRG PABIR3 CCNH ZMYM4 KCNA2 TSKS CDH23 SERINC5 CNOT4 SCO1 GCNT2 TRIB1 NEK11 KAZN DIDO1 POLD1 DEUP1 PRKG2 FASTKD2 GRAMD4 IGFBP3 SOX5 CACNA2D3 COL1A2 DACH1 SLC1A7 SPOCK3 MGMT IL17B SLX9 HS6ST2 DPF3 POTEC LRRIQ3 HIVEP2 HLA-DQA1 RBMX EFNA5 FLI1 GPATCH2 RHCE TBX3 MRPS23 EVC2 NPAS3 CD53 CLDN23 CNTROB ANKRD13D FGF12 ALDH9A1 TMEM209 GXYLT2 FLRT2 HLA-DQA2 SORCS1 TMEM120B FGF9 SHOC1 SOX6 OR2K2 HTR5A UBE3A KLF4
Column: 12882_2024_3798_MOESM2_ESM.xlsx-UK_biobank-Unnamed_2

Paper: PMC11489995
